Paper: PMC2913633
Gene lists read by software from the paper's tables and supplementary files (Rummagene). Names were converted to human gene symbols, whatever the organism studied; row order is not kept.

Column: MI2010-230450.nxml--Gene_Symbol
Caption: to be either upregulated or downregulated is provided in Tables 3, 4, 5, and **6**  Summary of keratinocyte genes noted to be commonly downregulated by the antioxidant treatmentsGene NameARCYGBEGFESR2FBN1FBN2IGF1KLMC1RPGRPOMCPPARGPTGER1RAD23ARXRASOD3SRD5A2TERTTYRP1
Genes (48): CRABP2 DEFA3 CAT AQP3 AIFM1 AQP1 COL1A2 CASP7 CIRBP ARPC3 CYP46A1 COL6A1 CASP14 COQ10A MT-CO1 AR AGER COL7A1 CLOCK DEFB104A BECN1 DDB1 ACLY BCL2L1 DDT DDIT3 CYP51A1 DEFB1 COL4A1 CD44 CYGB BCL2 ARPC1A CRABP1 BCO2 CCS CH25H BCL2A1 DDB2 ATM AGK ATR COL1A1 DDIT4 CDH1 DDI2 COL17A1 COL4A2

Column: MI2010-230450.nxml--Gene_Symbol_1
Genes (50): FSHR HIF3A ITGA5 GAPDH IL1B HYAL2 ITGA6 ELN IGF1R GSR GPX1 ITGA7 FGF1 KL EGFR HYAL1 IGF2 FBN1 GLRX2 HSPA5 ITGA1 DHCR24 HSPA1A DHCR7 FAP DPT HSPB1 IVL HIF1A HAS2 IL1A GRN FBN2 ENDOG EGF FLG ESR2 FGF2 FOXO3 GPX4 GPX5 HMGCR KLK5 IGF1 FGFR1 FN1 DSG3 HAS1 FLNA ESR1

Column: MI2010-230450.nxml--Gene_Symbol_2
Genes (48): PER2 BEX3 MMP1 KLK7 NOSTRIN NAGK KRT15 MMP2 LAMB1 PGM1 OGG1 OXR1 MT-CO1 LAMC1 MVD PAK2 P4HA1 NOS3 NGB MVK P4HB PGR PNN MTNR1A PLOD1 LOX KRT5 PLOD2 LAMA3 MLPH MTCH1 LIAS LIG1 OXSR1 MOAP1 NOS1 NOS2 GPR143 PER1 MCHR1 P4HA2 MC1R MT-CO2 PLOD3 NGF LAD1 KRT1 LSS

Column: MI2010-230450.nxml--Gene_Symbol_3
Genes (50): SIRT7 SRD5A1 RAD23B SIRT3 RBP1 RXRA SIRT1 TRPV1 PPARD PPARG RARG TYR SPON1 SIRT2 TYRP1 SOD2 TGM3 PTGER1 TIMP1 TXN RXRB PRDX2 RAD23A TDG SQLE SCEL TIMP4 SOD1 PPARA TGFA RARB RARA SIRT5 TNF POMC SRD5A2 SIRT4 UNG SIRT6 TERT PRDX5 TGFB1 PTDSS1 TP53 SOD3 TIMELESS TPT1 TGM1 PRDX1 TIMP2

Column: MI2010-230450.nxml--Gene_Symbol_4
Genes (6): XPA USF1 VEGFA VDR XPC UVRAG

Column: MI2010-230450.nxml--FIBROBLASTS
Genes (5): PGR KL DSG3 NOS2 HAS1

Column: MI2010-230450.nxml--KERATINOCYTES
Genes (19): TERT CYGB PPARG POMC TYRP1 RAD23A PTGER1 MC1R SRD5A2 PGR RXRA FBN1 KL ESR2 SOD3 FBN2 AR IGF1 EGF
